Source: Rummagene, which extracts columns of genes from supplementary tables. Genes are given as human symbols even where the study used another organism, and not in the table's order.

Genes (7): MCM6 MCM7 MCM2 MCM5 MCM3 MCM10 MCM4
Column: genes-12-00387.nxml--Gene
Caption: and the expression of MCM2, MCM4, and MCM10 was upregulated with logFC > 2 (**Table 1**)  MCM expression in aortic dissections vs. normal controlsMCM2MCM3MCM4MCM5MCM6MCM7MCM10

Paper: PMC7998850
